Paper: PMC7726151
Source: Rummagene, which extracts columns of genes from supplementary tables. Genes are given as human symbols even where the study used another organism, and not in the table's order.

Column: 41467_2020_20136_MOESM3_ESM.xlsx-Sheet1-Column1
Caption: H3K27ac signals. SEs that had the highest H3K27ac signals were marked in red (Fig. **1**)  Supplementary Data 1
Genes (1019): PCBP2, SEC22B, SEC14L1, CCND2, SAMD12, ANKS1A, PLAT, SP1, SPG21, MED26, SNX9, CFAP61, USP8, BRD2, HSPA1L, SRSF1, HNRNPF, RIMS2, ALKBH3, WASHC5, CHEK2, ITPR2, H4C8, HOOK2, CSNK2B, VAMP1, UNC13D, GGA3, ANKRD28, EMP3, TERF1, ZNF398, SNTG1, HES7, AFTPH, PDLIM4, KCNIP1, TERT, DENND1B, H2AC6, SLC25A45, CCDC88C, CBX3, RPRD2, SHC1, PSMB3, ZKSCAN5, ARID1B, VPS52, HLA-DOA, HYCC2, ELK3, ADAM15, AAMP, MRPS14, DHX40, TMBIM1, ARID3B, RFTN1, NCOR2, YWHAQ, TM2D2, PRCC, NEU1, NOTCH2NLC, INPP5B, TRIP10, AKTIP, KAT5, ANXA2, CCR3, AZIN1, DCLRE1A, C1QTNF6, SLC9A9, STK24, GRK2, CCDC126, NOTCH2, KCNK12, RAB35, INPP4A, STAT6, CCDC85B, ASZ1, H2BC9, UBALD2, IGF2BP3, UST, AP3M2, TOMM7, UNK, GTF2A1, WBP2, SHF, H3-3B, TNFAIP8, FAM174C, EXT1, SUPT3H, MSC, DSTYK, SLAMF7, PLPP5, ATG3, SLC35F2, MACF1, CCR2, SAMD3, SLC35E1, UBR5, THUMPD3, TASOR2, PATL2, CDKN2C, CFAP54, ERLIN2, APOLD1, ANKRD34A, NT5C3A, BHLHE40, ZNF518A, EYA1, PRIMPOL, GPSM3, CD70, DCUN1D3, TRMT1, FTO, ZHX2, GLI1, PIK3R5, VARS1, PRIM1, ZDHHC12, RAP1B, MBD6, ADAR, HLA-DMA, ZBTB2, TMEM38A, RBKS, KMT5A, COXFA4L3, FYN, H2AC8, LY9, RRAGD, ADRB1, INAVA, GPANK1, LIMA1, CLYBL, UBC, TRAF4, AGFG2, LRRC37A3, STARD3NL, WDR97, FBH1, H4C9, NACC1, CACYBP, FASTKD3, LTA4H, CHD2, KSR1, FNIP2, TG, HSDL1, BRPF1, SLC11A1, NOTCH2NLR, SF3B3, SLC7A14, UBE2J1, APOBEC3A, CDC42SE2, LYRM1, SPG11, USF1, MYC, NUP107, SERTAD2, PPIL3, ENTPD4, SREBF1, RAB37, GPR108, ATP8A2, LTBP3, MSH5, PPP1R18, SLC35A5, CCR5, CD200R1, KDM2A, H2AZ1, PALLD, TMEM107, MYO1D, MAP3K11, EIF4EBP1, SLC25A3, ULK3, ELF2, SRSF7, SLA, PHF12, CBFA2T2, CEP152, BMPR1B, SLC22A4, ZNF423, TACC1, ACTN4, NBPF10, RHBDD1, ERC1, NEMP1, CUEDC1, SLX4IP, PABPC1L, HSPA8, LMO3, PTPN13, TULP2, KANSL1, LETM2, TBC1D2B, SETD1B, CCDC149, SHARPIN, ASPH, TNXB, KLF2, RAF1, GCN1, IL19, GCNT2, SPTLC2, NBPF1, ZC3H4, ANP32B, IRF2BPL, TST, EHBP1L1, TMPO, SLC60A1, PRRT1, SNX18, HNRNPA3, RNF24, ENSA, POLR3GL, ST3GAL3, COG4, PIM2, CD59, TRIR, IL22, NBPF19, TRAF3IP3, TMCC2, FCSK, CCDC34, PLPBP, FOXN2, ILDR1, TARBP1, PSMB9, FRMD6, AGPAT1, GALNTL6, ITGB4, FOSL2, STX10, ACTL10, BZW1, DYRK3, LZTFL1, LDLR, RABGEF1, CLHC1, XPNPEP1, RXRB, PPP1R15B, E2F2, CEP350, RPL4, TMEM168, BCOR, MTRR, GALNT5, SMARCA4, MAPKAPK2, MAN1A1, PLEC, MYB, GOLPH3, AUTS2, VAPA, ADAM9, CCNB2, ARL6IP5, ZNF487, NUB1, GPRIN3, COPS7B, SGMS1, CHST15, FANCA, IL2RB, CFHR3, IFNG, ELK4, PIK3C3, FTL, DCAF13, FKBP5, MKKS, CSMD3, NLRC5, DDHD2, PTPRM, MBNL1, STK40, SMAD3, CTDSP1, EFHD2, NIF3L1, NCOA2, SLC25A35, TUBB, ATP11B, RPL23A, ATG5, GREM2, CTHRC1, CBX6, IL10, ZNF281, ABCF1, HS1BP3, ACTR2, TRMO, UFC1, NAT10, MGARP, TSC22D4, ZNF365, MXRA7, ZBTB7B, LSM10, ITGA4, HPD, RRM2B, CAMK4, TTC3, ARPP19, CBARP, TAP1, PLK4, NAA15, SELPLG, KMT2E, ANXA2R, CSK, GRAMD2A, CD48, SUDS3, HOXB7, STOML1, PTP4A2, SPIDR, GUCY1A1, H2AC7, TRIB1, SPRED2, ATAT1, SLC22A5, CREBL2, PDE7A, RAB31, TRA2A, FITM2, NFE2L3, HDAC9, EML6, MAT2B, NDUFC1, NDRG1, CEP295NL, FMN2, TSTD1, APIP, DNAAF10, RNF5, CDK17, CLEC2B, TSPOAP1, CISD3, CLIC5, SCHIP1, THADA, STARD4, SYCE3, ATP5F1D, SH3RF2, BACH1, KANK1, HSPE1, DUSP16, DNAJC5B, ARID1A, PHC3, DEDD, ABI3BP, MAFA, TXNDC11, TRNAU1AP, MVB12A, PPP2R5C, ZSWIM2, ACBD4, BORCS5, H2AC11, HSCB, APOBEC3B, MRPS12, BAG4, ZNF652, CLEC2D, SNX5, PSMD9, IER2, CFTR, RPS27A, SPAM1, ZNF394, GGACT, PFDN2, AMZ2, B2M, UBE2N, MEPCE, DHDH, IFT38, CCDC102B, MDM2, MAP4K1, METTL25B, CCT3, SLC35A2, ZNF592, CD86, KIF21B, DHX16, NOTCH4, CD300E, SOX5, MXD1, GRIN2D, IL6, ZNRF2, C4orf46, RHPN1, THRA, CPEB4, BRF2, AEN, OTUD5, SNAPC5, ANKRD16, TSHR, JUNB, AMER3, TXNIP, KDM7A, RUNX2, FAM163A, AP5B1, NSMCE2, GPR148, MRPS18B, SEL1L, GATM, SLC35E3, SLC6A20, ARHGAP30, PEX5L, MED24, KIF5A, CIMAP1B, ODAD1, GATA3, SCAMP2, TAOK3, TRIM65, SNX14, TAGAP, FHAD1, HSF5, CCDC146, RESF1, SMIM7, MEF2D, CRABP2, TMOD3, FAM171B, GPR25, IRF2, PCNX3, CPNE9, ZNF100, PIGV, CYTH1, KIF3B, GALM, IRF6, SPARCL1, IL17A, PCYT1A, TRIM69, TRAF5, PPP3CC, HSPA1B, HNRNPA2B1, TMPRSS6, HBS1L, CADM1, MRPL51, PHACTR4, NFIX, RNF157, VOPP1, GPBAR1, HMGN4, NCAPD2, ATF7IP, UMODL1, VMP1, PPP1R10, MSI2, AFG2B, FGL2, ILRUN, MAP3K12, SINHCAF, STAT4, ARHGEF33, SYNCRIP, NEO1, GRB2, ADAMTSL4, ZBTB39, NR3C1, NIT1, ZNF789, DCTN2, MEF2C, ISG20, WASL, GPR160, METTL23, BORCS6, ANAPC5, HNRNPLL, PBX2, NOL4L, C1orf21, FAM221A, EHF, ITGA8, STK4, HSPE1-MOB4, MGAT5, GABPB1, CASP8, H4C5, MAF1, IL21R, CTNNA3, FAM81A, KDM8, GNA13, ATP6V1C1, ZWILCH, CD58, MAP2K1, MTERF3, SLC1A4, FCMR, AMN1, ZNF425, MSL1, HOXB9, GDAP1L1, NSD3, RAB11FIP1, STAT1, PLXNA2, RING1, TIPIN, NLGN1, ZNF706, DNAJB14, TAF1B, LENEP, RCSD1, NRM, IER3, IRF1, SACM1L, RHOH, CCN4, USP6NL, GAB1, MPST, PRKD3, PRDX2, GDI2, FAM89B, ARF6, NBPF20, RORA, TBCEL, ICE2, H2BC5, GPR19, CTIF, PRDM1, XBP1, KCTD7, IGF1R, CCDC117, FBXO24, H1-4, TOM1L2, IRF2BP2, TMEM161B, USP21, H3C4, PANK2, PDE6D, BICDL1, JMJD6, NACA, ASXL1, CIRBP, RPA3, BTN2A2, DHX57, MDM4, MKLN1, AURKB, CHSY1, MYO5A, HERPUD1, C1GALT1, HLCS, RAD52, MAP3K1, NUCB1, IKZF3, EPS15L1, TIMP2, BCAS3, NECAB3, NOTCH2NLA, SAE1, PRKACB, RCC1, APOBEC3A_B, EIF3K, PER1, PNO1, CAMSAP2, CASP3, GLCCI1, C6orf136, INTU, CRADD, SPAG1, TSACC, RREB1, FBXO43, UMAD1, DEF8, H2BC11, FBN1, ZBTB38, MDC1, TBL1XR1, NCALD, HSD17B8, TYMP, RABGAP1L, STN1, LMNB1, APOBEC3H, KLK2, RPLP0, AHNAK, YWHAZ, ALDH1L2, GDF6, FLACC1, NANS, HK2, PRKCI, PYGO2, GOLGA8S, SLC39A7, JARID2, GCNT4, CMIP, ZCWPW1, NOTCH2NLB, CKS1B, H3C7, RANGRF, ADPGK, PPT2, DSC3, BST2, RSPH3, IDO1, TOR1AIP2, GPNMB, EZH2, ZMYND8, IDO2, SULT1A1, EHMT2, LSM2, SRGAP1, NHLRC2, MBTPS1, PPM1B, TCP11, PFKFB3, FHIP2A, DGCR2, ATP6V1H, HYCC1, LNPEP, TNFSF9, SBNO1, RPS6KB1, WSCD2, BLTP2, MFSD11, C20orf203, TMEM242, KLF10, HSPA1A, PIF1, DBF4, ATF7, C11orf91, AFF1, ST3GAL1, PARP6, SOCS2, RMP64, H2BC12, RPGRIP1L, CCDC80, IFI16, SKIL, H3C8, H1-3, ARPC2, RNASEH2A, CTC1, BABAM2, SNX25, MRPL32, CORO1C, L3MBTL3, TOR1AIP1, RAD1, SAMD13, KBTBD2, DENND1A, ETFDH, NECTIN4, TMSB4X, RTN4, ZFP36L2, PBXIP1, CASP10, MTMR14, ZNRD2, USP2, UTP25, BATF, PARP10, HLA-DMB, NBPF9, CREG1, CHERP, RBM26, MLLT6, PLEKHA2, CFLAR, LGR4, NEK8, PCCA, OGDH, RHOB, STARD13, ZBTB12, C1orf74, TAF11, LHFPL3, SRPK2, XRCC5, PUF60, EFHC1, HACE1, MIDN, TARBP2, TMOD2, DMXL2, FRMD8, SLC25A32, NFIB, MAP3K14, AAAS, KLRF2, GET3, HSPA4L, PSMA2, SLC25A31, CLPTM1L, RTP4, MBP, GRIN2A, MTPN, KCTD2, MAN2A1, GALK1, SPEN, CHD9, RAPGEF1, MXI1, MTF1, ASH2L, PEBP1, PBX1, NUAK2, SLAMF1, FBXO3, MCL1, VEZF1, CDKN1B, ANKDD1A, PDXP, QPCT, EPS8, TAP2, PTPRK, F11R, SULT1A2, MRPS7, FLAD1, CCR7, UQCRB, C20orf144, NR1D1, TLCD1, PSMB8, FGFR1, ISG20L2, SLC44A4, CLIC1, PNKD, LPO, FNDC3B, CCR6, RAB34, ORC2, MTFR1, BCAS1, IQCJ-SCHIP1, SIM2, WSB1, UBASH3B, MYO1E, SBSPON, POLR2K, SART3, KLK3, IRF4, RSBN1L, JCAD, HSPD1, RNFT1, RNF43, ATOSA, COQ10B, ARHGEF12, CLDN11, PCBP1, TOMM34, SLK, ADAM22, ADGRA2, SCARB1, DUSP22, PDE4D, PALM2AKAP2, MRPL24, ITPKB, LRCH4, PARN, ZC3H3, NR5A2, GPCPD1, FAM78A, TENT5C, SUB1, PRSS23, SAMSN1, RNF19A, BRI3BP, HOXB8, CDKN2A, SUPT4H1, CDC42BPB, CUL1, PROK2, NDUFB3, SLC12A3, PFAS, BRIX1, ANKRD12, RHOF, PLXNA4, ANKRD46, PTDSS1, LIX1L, SETD5, TNPO2, CNIH4, FMNL1, GRWD1, PCDH17, GRAMD4, BAZ2A, ANKRD13D, CHST11, KAT6A, HDGF, PTRH2, ATP5F1B, DCC, TRERF1, C2, ITPR1, KLHDC9, WWTR1, CDKN2B, MKS1, POLB, ELMO1, NPTX2, IKBKB, PIGP, FIBP, NFE2L2, BTN3A2, PRDM15, CLMP, PPP3R1, DCST1, TMEM143, AIM2, ADD3, SPATS2L, TUT1, FOSL1, SARS2, AGAP1, CSGALNACT1, DIPK1A, NCAM2, SYNE1, ZC3H15, ZNF217, TMEM14B, VDAC3, ANKRD30A, LSM1, BTN2A1, LIN28B, HEXIM2, ARHGEF3, PTGES3, MORN2, ZC3H7A, CLTC, TRIO, SPTBN1, FLOT1, PLEKHO2, ISCU, IL12A, TUBD1, EXOSC4, SEC11A, SEMA4B, EFEMP2, TOP2A, MGME1, PML, NTM

Column: 41467_2020_20136_MOESM3_ESM.xlsx-Sheet1-Column2
Caption: H3K27ac signals. SEs that had the highest H3K27ac signals were marked in red (Fig. **1**)  Supplementary Data 1
Genes (291): NAB2, CCDC12, SGSH, NOTCH2NLA, CIMAP1B, TNK2, CASP3, SPTBN1, RAPGEF1, GALNT2, CTSS, PRDM1, NEDD4L, DYNLT1, MOB3A, BCOR, ANXA2R, NCAM2, MLLT6, ZSCAN25, SAMSN1, ALDH3B1, EPDR1, ATG5, ZNF595, PRIMPOL, UBC, OGDH, NBPF19, STAT6, SCLT1, HOOK2, STX10, ICE2, RNF157, ICA1, IGF1R, TMED1, MIDN, ZNF394, INAVA, SEC22B, RPA3, HNRNPF, GRK2, C2orf42, NOTCH2NLC, MBP, NACC1, RNF213, IRF2BPL, MSI2, PDE4DIP, FNDC3B, EMP3, CXXC5, JADE1, ABCA7, ANKFY1, VOPP1, MCL1, ODAD1, CIRBP, GREB1, UBALD2, SREBF1, ZNF592, TIMM13, IL2RB, SRSF1, DENND4B, ITPKB, CLIC5, POPDC3, TRIR, INPP4A, HMGB1, SPEN, TMEM259, SYK, RAI1, SLC48A1, CMTM7, LDLR, NFIB, RPLP0, CHAF1A, FAM78A, NOTCH2NLR, SNX18, CCDC88C, SHC1, PLPP3, HOXB9, XPNPEP1, ANKMY1, CNN2, BRINP3, STK40, BORCS5, BAK1, KMT2E, APOLD1, PHACTR4, NBPF20, GPR19, ZBTB1, USPL1, E2F6, ACTL10, TXNDC11, GNAI2, RCN2, NDUFS8, PRRT2, NBPF10, RHOU, LARGE1, GLCCI1, CCR7, RHEBL1, ORC2, NOTCH2, MANSC1, CREBL2, MDM2, WSCD2, DUSP22, NFIX, GET3, FAM53B, TMEM143, CMTM8, ANKRD12, SPIDR, CD70, IKZF3, NACA, PDE4A, TRAF3, TMPRSS6, PAF1, AMER3, CSK, TRIM52, ZBTB7B, CABIN1, IKZF1, RORA, GSK3A, VMP1, IRF2, TRMO, IZUMO4, SFN, FLAD1, CFLAR, SMAD3, LIMD1, FRMD8, RNF167, SUPT4H1, GPR148, CKS1B, NCOR2, FCSK, NECAB3, YWHAQ, MGAT5, RHOF, MEF2D, SUB1, SRPK2, ST3GAL3, CORO1C, ULK3, SLC39A1, NOTCH2NLB, ADAMTSL4, RANBP3, STARD3NL, TYMP, AHI1, JCAD, LHPP, CDKN1B, DCST2, ENSA, KSR1, SYTL3, VDR, HDAC7, DDX47, TRERF1, TRMT1, CBFA2T2, ZBTB25, GCN1, MYB, TMPRSS9, IL12A, CRTC2, ARID1A, MAP4K1, ALOX5AP, KANSL1, TRAM2, C20orf144, ZBTB38, LMNB2, RTBDN, PPP1R18, NBPF9, TSPOAP1, APBA2, EIF3K, CIC, JUNB, PSTPIP1, SPRED2, ACTN4, MED29, NRM, SLC25A45, TUT1, MYC, POPDC1, LARS2, RALGDS, LENEP, LARP1, PPP1R37, PAGR1, MSL1, UMAD1, IGF2BP3, FBXW9, HIP1, ARID2, ADD3, SSH1, NFATC2, KIF3B, TERT, ZFP36, AMPH, RNF43, ISCU, ZNF718, GADD45B, DEF8, GTSE1, CAMSAP2, TNFSF9, AHNAK, IRF4, CD58, DUSP28, ZKSCAN5, STK11, MIDEAS, RNPEPL1, NR1D1, TP73, NSMCE2, PRDX2, SMARCA4, MTUS1, CPEB4, PALM2AKAP2, RREB1, SLC26A11, SLC25A11, TRIO, DAZAP1, MYO1E, GNG7, TRIB1, KIF22, FAM174C, SART3, IER2, GPR25, SIM2, DHX16, GRAMD4, PAFAH1B3, TNPO2, SPON2, TENT5C, TOM1L2

Column: 41467_2020_20136_MOESM3_ESM.xlsx-Sheet1-Column3
Caption: H3K27ac signals. SEs that had the highest H3K27ac signals were marked in red (Fig. **1**)  Supplementary Data 1
Genes (223): ZNF592, PMVK, TAP1, ZCCHC3, RNF19A, CSK, TRAM1, ACTN4, RAPGEF1, NCAPD2, SLAMF7, FLAD1, SOX5, ANKRD30A, CAPN10, ZBTB7B, EFHD2, TUBD1, NBPF10, AZIN1, ATP5F1D, UST, PRDX2, IRF2, CCR5, TUT1, OXR1, PRIMPOL, PTPN6, UMAD1, MCTP2, MYB, PHF20L1, WASHC5, NBPF20, UBTF, AP3M2, ISG20, RNF43, NT5C3A, PHB2, MDM4, GGACT, NDUFS8, NCALD, MCL1, SNX10, PRDM1, ST3GAL1, TMEM143, ANP32A, NFIB, CUL1, APOLD1, UBC, RORA, NBPF9, SLC1A4, AEN, DUSP16, ZC3H3, CFAP418, MYC, PPP1R35, TYMP, MEF2D, PSMB8, CALR, RHPN1, CENPU, INAVA, CD48, EIF3H, CASP3, IKBKE, MAP3K14, SPRED2, SHC1, JUNB, ADAMTSL4, HDAC7, TYRO3, LACTB2, XPNPEP1, EYA1, VMP1, INPP4A, RNF213, TRPM8, DUSP22, MAN2A2, TERT, GLCCI1, FBXO43, TXNDC11, IL2RB, HDGF, LY9, SEL1L, CD70, IER5, CAMSAP2, TP73, UMODL1, AHI1, SNTB1, CCR7, LENEP, SMAD3, SLC22A5, GPR25, IRF2BPL, N4BP2, CKS1B, CD86, BATF, SPAG1, TG, CHD2, NEK8, SRGAP2, CBARP, HIVEP2, NTRK1, UNC45A, C12orf57, KMT2E, ZC3H7A, UBE2D2, TRIB1, IKZF1, UTP23, ADD3, ZNF217, CLYBL, EPS15L1, IGF2BP3, PSTPIP1, LRRC14, NCAM2, SYK, CFLAR, METTL25B, GPRIN3, RECQL4, GREB1, OGDH, KLF10, CFAP61, CCR2, TNFAIP8, RDH10, CIMAP1B, IKZF3, CPEB4, INSRR, AMPH, ODAD1, FAM53B, HOXB9, ZNF281, TSPOAP1, MXI1, AUTS2, IRF4, PCDH10, IKBKB, CCND2, ZBTB38, ITPKB, SPTBN1, ATXN7L3, HDDC3, CIITA, ZNF775, SUPT4H1, CDKN1B, NCOA2, CHST15, CCN4, PRCC, PCCA, SLA, PBXIP1, SLC25A45, ZBTB21, ALDH3B1, PYGO2, HLA-DMA, BORCS5, IRF2BP2, MRPL24, ANKMY1, NBPF19, MSC, ANP32B, ARID2, ISG20L2, NDRG1, ATN1, TP53INP1, RABGAP1L, DCST2, FRMD8, RAD23A, RPA3, CORO1C, PLEC, EMP3, CAPN2, CSMD1, ANKRD46, CXXC5, RAD21, PEAR1, EMG1, DUSP28, HOOK2, GAB1, HBS1L, NDUFAF6, PALM2AKAP2, NSMCE2

Column: 41467_2020_20136_MOESM3_ESM.xlsx-Sheet1-Column4
Caption: H3K27ac signals. SEs that had the highest H3K27ac signals were marked in red (Fig. **1**)  Supplementary Data 1
Genes (676): C20orf144, SYK, INAVA, TULP2, TP73, ELF2, TYRO3, TMEM139, DNAJC14, CKS1B, CA11, MYO3B, PSMD9, TENT5C, ZNRF1, SEL1L, EPS15L1, TRIO, MSC, RNPEPL1, NCALD, MYB, HNRNPF, YWHAQ, NLGN1, TMEM107, PCCA, LRRTM3, TXN, PXN, NDRG1, PCBP1, KCNA2, AP1AR, TRAM2, APOLD1, DAD1, S1PR4, PDLIM4, CENPU, FTL, DYRK3, FKRP, TIFA, AKT1S1, ATP11B, TRERF1, MYC, MGA, TRIM28, RNF167, VOPP1, PKIB, S100A5, RHOF, PAF1, PFDN2, ADPGK, AMER3, NLRC5, GRB7, NDUFS8, MAF1, SUPT4H1, IL22, GTF3C5, CSGALNACT1, CTNNA3, COBL, EPB41L4A, APOBEC3B, ATP5F1D, CASP2, FASTK, NEO1, CCL1, RHPN1, CADM1, IRF2, UBE2QL1, NECTIN4, KDM7A, LRRC38, ZBTB7B, ACBD4, DSC2, TMUB2, CTBP1, FLAD1, ZPBP2, RELL2, RCC2, NUAK1, GNAQ, DHRS13, SH3PXD2A, MCM3, TNFAIP8, NIT1, PLEC, EIF3K, GAS7, CCN4, ZFTRAF1, HOPX, ADAMTSL4, AKIRIN2, CLYBL, IRF4, OGDH, SBSPON, ADAM17, NFKBID, RALGDS, NUBP1, TRIB1, DCTN2, PDE7A, PCDH10, IL17A, PRDX2, USF1, ALOXE3, RNF157, JADE1, ACOX2, S100A3, GPRIN3, PALM2AKAP2, UBALD2, UMODL1, NCAPD2, GAB1, RTBDN, ARID2, ZNF652, LENEP, TMEM250, GRAMD4, TAP1, NOTCH2NLC, WNK1, TCAF1, KLF13, LEF1, SNTA1, GALNT14, P4HB, CBX6, OXLD1, EIF3H, NHLRC2, SAMSN1, ENG, NBPF10, DIAPH1, H3C8, PSMB8, LDLR, COL25A1, HSF5, CIC, CACNA1G, SMG9, MED24, HPD, PLXNA4, IZUMO4, TSPOAP1, RAB11FIP5, NCLN, LASP1NB, ATXN7L1, ST3GAL1, PTPN7, CREBL2, EYA4, SNX18, IL10, GPR19, PRDM15, CCR5, NOTCH2NLB, KCNN4, LTBP4, ANAPC16, TMEM168, GUCY1B1, ONECUT2, RHOB, NUAK2, ATG5, ZNF775, IKZF1, TSC22D4, NUP62, SLC35G6, INPP4A, DUSP22, ASXL1, TXNDC11, PSMB3, LY9, NFYC, TYMP, AGFG2, PYGO2, ANKRD12, NFIB, APOBEC3A_B, NACC1, NOAZFP, SLAMF7, CACNB1, PRDM1, KCNA3, JUND, PRIMPOL, HLA-DMA, BAK1, HSPA13, IL2RB, MTF1, AKAP9, CCND2, HDAC3, ANP32B, PARD3, SUPT3H, FLI1, DRD2, NBPF9, MKLN1, HEXIM2, TG, GRK2, H2AC8, RCC1, MAST1, CEL, CCDC57, KBTBD2, CASP3, NACA, CD2, VEGFA, SAE1, POPDC3, NXT1, NR1D1, GALNTL6, ITPR2, DCSTAMP, ANXA11, ZNF446, CXXC5, VIM, RNASET2, NHERF2, ARHGDIA, MSL1, TAGLN2, E2F2, ZBTB4, PPP1R27, HEXIM1, TRAF4, HES7, NOTCH2NLA, MBP, ZNF487, RAB34, FRMD6, CERS2, EXT1, AMN1, ZNF217, FABP7, FBXL17, ABCC3, JUNB, CLEC2D, RUNX2, RPGRIP1L, KSR1, MRPS6, WDR97, PRR5, IGF2BP3, MLLT6, C1QTNF6, SIM2, ABCG1, SLC39A4, SLC4A2, RCSD1, RIMS2, MAP2K3, ALOX5AP, CPEB2, LAMB1, LGALS1, TTC6, ICA1, CTC1, CIRBP, ZBTB45, CUTA, FANCA, TMPRSS5, LDHD, CYB561D2, LMNB1, SEC31B, GTF2A1, CDK5, RNF19A, CD70, CCR2, RORB, PFAS, AGAP3, SIAH3, CD48, ENSA, EXOSC4, GPC3, PTPRC, CBFA2T2, PNKP, TMPRSS11E, SLC25A45, DCUN1D3, SLC25A11, UBTF, HLA-DMB, SLC27A5, ATF5, MAP3K12, MICAL2, CYTH4, MSRB1, RUNX1, FAM53B, RAC2, MAP4K1, ANKRD13D, ZC3HAV1, PIK3AP1, TVP23A, SRPK2, CD86, KLF2, CD300E, TUBB, FAM174C, STON2, ZCCHC2, SYT4, SPON2, PTMA, LAMB4, ATXN1, RPLP0, PTPRJ, PDXP, ZC3H7A, NOTCH2NLR, HMGN4, NIBAN1, DNAJC5B, ODAD1, SLC25A35, NRROS, JAKMIP1, RGS13, NINJ2, SAMD3, PSMB9, SLA, ALPK1, CAMSAP2, RPL19, IGF1R, ST3GAL3, INTS13, SPAG7, RIMS3, B4GALT3, PLCG2, NCOR2, ZMYND8, GRK3, HSD17B8, MYO18B, RAB31, AHNAK, PER1, ARID1A, TRIM7, FMNL1, EIF4A3, MBD6, CEP128, PIK3R5, DPYS, SLC22A4, BTN2A1, CFAP251, SHARPIN, CALCOCO2, SPATA20, TERT, MOB3A, TARBP2, GGA1, HTR1E, SGMS1, GRHL2, FRMD8, DUSP28, FCHSD1, TCF4, PYCR3, KIFC2, ST3GAL2, BCL7A, PRCC, ARTN, SMCO4, KDM4A, PATJ, ARHGEF2, LYRM1, HDGF, PSTPIP1, SPRED2, SLC1A4, BCL3, KIF3B, NACC2, SOX5, ZW10, SLC22A5, CNTNAP2, HS3ST3B1, TRPS1, CD93, THRA, GZF1, ACTL10, TMUB1, ZDHHC14, MRPL24, KMT2E, CAPN2, PAGR1, GALM, MAP3K14, NEK8, IL16, LARGE1, DDC, PHLPP1, MIDN, STARD3NL, TSHR, ANXA2R, SNAP47, GRIN2D, SGSH, TTLL6, ARHGDIB, SLC38A2, BBS4, TMSB4X, MTPN, TCIRG1, BCLAF1, EHF, TMPRSS6, DDIT4, S100A6, TMEM161B, CCR7, SMPDL3A, BTN3A2, ENO3, PEX5L, FGFR1OP2, IL19, IL12A, SREBF1, CSMD1, ORAI1, CHD2, IL26, SNN, CABS1, PCBP2, RBCK1, AP2S1, RING1, C2CD2, BORCS6, SAMTOR, PARP12, MAPKAPK2, GUCY1A1, GOLGB1, USP21, TMEM143, PTGES3, NTM, HCST, SAMD12, ILDR1, GNAI2, PIK3C3, LSM2, CLPTM1L, CISD3, PHF12, ATP6V0A2, MDM2, TRIM13, RASA1, GPR37, PARP10, CDKN2AIP, STX10, RPTOR, S100A2, IL4I1, KCNK12, IFT80, CDKN1B, ATXN7L3, TRMT1, RNF213, FOXN2, LY6E, TTLL8, ARF6, UFC1, CCDC137, TBC1D17, NBPF19, GPR25, LAMTOR2, ERP27, NBPF20, SLC5A3, EPOP, MCRIP1, UBE2M, SLC26A11, INPP5B, GRINA, NSMCE2, PUM2, ZC3H4, ACTN4, SDC1, DHDH, MED29, CHST11, APOBEC3A, MYO5B, ARHGAP30, MDC1, KMT5A, TOM1L2, TXNDC2, RHOH, PLEKHG2, RNF43, CAMTA2, IGSF9, AKNA, S100A4, SLC2A14, CIITA, UST, LASP1, SFXN5, VAPA, USP10, ITGB1, MUC7, SYNGR4, TRA2A, PAFAH1B3, CCDC88C, CLIC5, DSC3, NRP1, NUCB1, SHC1, NPRL2, ANP32A, CIMAP1B, FAM78A, ADD3, EMP3, KIFC1, ASCC1, RPA3, ALDH3B1, GRWD1, UBQLN4, RPL23A, TRIB3, UBC, HBS1L, IRF1, ANKMY1, BATF, STK40, TUBD1, ZC3H3, GRB10, IRF2BP2, SUB1, LSM10, NEDD4L, N4BP2, ITPKB, TOB2, GLCCI1, SYNGAP1, FCSK, KIF5A, THBD, NECAB3, HOOK2, PHF1, RPL23, CFLAR, SYPL1, PFN1, IKZF3, LSM4, GJD3, ANKRD46, NOTCH2, ATP5F1B, FASN, HOXB9, MZF1, CYRIB, NDUFB8, NANS, EPN3, AURKB, PRRT2, AHI1, NOL6, HNRNPLL, TNS4, KIF21B, TAF1B, MEF2D, VMP1, MCL1, UMAD1, SH3GL2, ID2, CSK, OSCP1, TOX2, CBARP, IER2, VARS1, SETDB1, HIP1

Column: 41467_2020_20136_MOESM6_ESM.xlsx-Supplement_Figure_4c-Unnamed_9
Genes (115): DPYS, IGF1R, RNF213, GRK3, TRIO, VMP1, UBC, DUSP22, GLCCI1, ICA1, DNAJC5B, NSMCE2, MYC, PDE4DIP, OGDH, RCSD1, NOTCH2NLB, SLAMF7, YWHAQ, NOTCH2, TENT5C, TRIB1, SLC22A5, RPA3, CSGALNACT1, CTNNA3, CCN4, TG, TUBD1, TRERF1, MAPKAPK2, ATP6V1G3, MSC, ATF7IP, PRDM1, TAF1B, CEP128, CDKN1B, AKAP9, SEC22B, SUPT4H1, IL26, IL10, TYMP, HECW1, SNX18, MCL1, DDIT4, NLGN1, RBCK1, GALNTL6, LY9, MTPN, NCAM2, ADAMTSL4, BORCS5, FAM53B, UST, RNF43, CCL1, NOTCH2NLR, AHI1, TSPOAP1, IRF4, CFLAR, HBS1L, BATF, ADAM17, PTPRC, ST3GAL1, NBPF9, RIMS2, IKZF3, NOTCH2NLA, N4BP2, PHF20L1, SEL1L, NBPF10, WASHC5, TNFAIP8, SLA, CIMAP1B, NOTCH2NLC, SAMSN1, APOLD1, INAVA, DUSP16, NBPF19, CD69, TP73, SOX5, UMAD1, GPR25, IL2RB, GUCY1A1, PDE7A, NFIB, CLEC2D, TRPS1, NDRG1, IL22, CD86, CAMSAP2, IL19, ITPKB, EIF3H, NCOR2, SYK, CD48, STK17A, COL25A1, GPRIN3, NBPF20, MYB, CLIC5

Column: 41467_2020_20136_MOESM6_ESM.xlsx-Supplement_Figure_4c-Unnamed_22
Genes (61): YWHAQ, NHLRC2, IL10, TUBD1, NOTCH2NLB, TNFAIP8, PDE4DIP, IRF4, CSGALNACT1, SLC22A5, CCN4, NOTCH2NLC, DNAJC5B, SEL1L, DUSP22, NOTCH2NLR, ST3GAL1, PDE7A, ADAMTSL4, NOTCH2, CD69, NOTCH2NLA, PHF20L1, NBPF20, CLEC2D, DCSTAMP, MYB, WASHC5, NBPF9, NDRG1, SLA, MCL1, IGF1R, CEP128, TRERF1, EIF3H, MAPKAPK2, CTNNA3, MTPN, TG, TRIO, RNF157, NSMCE2, TRPS1, IL19, NCAM2, ADRB1, TRIB1, CCL1, COL25A1, RIMS2, N4BP2, DPYS, AHI1, HBS1L, ADAM17, NBPF10, VMP1, NBPF19, SEC22B, MYC
